Paper: PMC6883077 (part 1 of 10)
Source: Rummagene, which extracts columns of genes from supplementary tables. Genes are given as human symbols even where the study used another organism, and not in the table's order.

Column: 41467_2019_12713_MOESM6_ESM.xlsx-flat_sets_of_top_genes-Unnamed_1
Caption: GE dataset of human DLBCL samples available at time of this analysis with 498 patients**3**  Supplementary Data 3
Genes (61): ABCC3, ADH4, ADORA1, ALDH3B1, ALMS1, ALPK1, APBB2, ARHGEF15, ARMC5, B9D2, BBS1, BCL6B, BLK, BOP1, CACFD1, CARMIL3, CFAP206, CHD7, CHRNB2, CYTH3, DAP3, DNAJC4, E2F1, ELOB, EVA1B, FADS3, FUT2, GIT1, GPC2, GPR153, HS6ST3, INTS9, KLK15, L3MBTL1, LMNA, MAP2K7, MZT2B, NAGLU, NDUFS8, NPEPL1, NUTM2F, OSBPL10, PKD1, POLR2J2, POU5F1B, PRKAR2A, QNG1, RECQL4, RHEB, RSBN1L, SARDH, SART1, SCNN1A, SLC52A3, SLC66A2, SRRT, SYDE1, TCF3, TSR1, USP34, USP7

Column: 41467_2019_12713_MOESM6_ESM.xlsx-flat_sets_of_top_genes-Unnamed_2
Caption: GE dataset of human DLBCL samples available at time of this analysis with 498 patients**3**  Supplementary Data 3
Genes (290): ACTA2, ACTN1, ADAM12, ADAM9, ADAMTS1, ADAMTS2, ADAMTS5, ADGRA2, AEBP1, ALDH1A3, ALDH1L2, ALDH2, ANGPTL2, ANKRD50, ANTXR1, APP, ARMCX1, ASPH, BGN, BNC2, C11orf96, C1R, C1S, C3, CA12, CALD1, CALU, CAV2, CAVIN1, CAVIN3, CCDC80, CCN1, CCN2, CCN4, CD93, CDC42BPA, CDH11, CDH15, CERCAM, CFH, CILP, CLEC11A, CLIC4, CNN3, CNRIP1, COL11A1, COL12A1, COL14A1, COL15A1, COL16A1, COL1A1, COL1A2, COL3A1, COL4A1, COL4A2, COL5A1, COL5A2, COL5A3, COL6A1, COL6A3, COL8A1, CREB3L1, CSRP1, CTHRC1, CTNND1, CTSK, CTTN, CYBRD1, CYP1B1, CYP7B1, DAB2, DCN, DLC1, DLG5, DPT, DPYSL3, DST, DUSP1, EDNRA, EFEMP1, EFEMP2, EGFL6, EMP1, EMP2, ENAH, EPAS1, ERRFI1, F3, FAM20C, FAP, FAT1, FBLIM1, FBLN1, FBN1, FBXO32, FERMT2, FGF7, FHL2, FKBP10, FMO1, FN1, FNDC1, FNDC3B, FOS, FOSL2, FPR3, FRMD6, FSTL1, G0S2, GAS1, GASK1B, GFPT2, GJA1, GLT8D2, GNAQ, GNG12, GPC6, GPX8, GXYLT2, HEG1, HEPH, HTRA1, IGF1, IGFBP4, IGFBP5, IGFBP7, IL13RA1, IL1R1, INHBA, ITGAM, ITGAV, ITGB1, ITGB3, ITGB5, ITGBL1, ITPRIPL2, JAG1, JCAD, JUN, KCTD12, KDELR2, KDELR3, KDR, KIRREL1, KLF7, LAMA4, LAMB1, LAMC1, LAPTM4A, LARP6, LGALS1, LIMA1, LMCD1, LOX, LOXL2, LRRC15, LTBP1, LTBP2, LUM, MAP1B, MARVELD1, MGP, MICAL2, MMP1, MMP14, MMP19, MMP2, MRC2, MXRA5, MXRA8, MYL9, MYLK, MYO1B, NAMPT, NAV1, NBL1, NCKAP1, NFIC, NID1, NID2, NNMT, NOTCH3, NOX4, NRP1, NUAK1, NXN, OLFML3, OLR1, PALLD, PAPSS2, PARVA, PCDH18, PCOLCE, PDGFRA, PDPN, PDZRN3, PHLDB2, PI15, PLAT, PLAU, PLAUR, PLN, PLOD2, PLPP3, PLS3, PLXDC2, PMEPA1, PMP22, POSTN, PPFIBP1, PPIC, PRICKLE2, PRKG1, PROS1, PRRX1, PRSS23, PTGFRN, PTGIS, PTGS1, PTPRD, PTTG1IP, PXDN, RAB13, RAB31, RARRES2, RBFOX2, RCN1, RGS2, RHOB, RHOBTB1, RIN2, RUNX2, SDC2, SEMA3C, SERPINE1, SERPINF1, SERPINH1, SFRP2, SFRP4, SGK1, SH3BP4, SH3D19, SH3PXD2A, SLC12A8, SLIT2, SMIM3, SNAI2, SOD2, SOX4, SPARC, SPOCK1, SPON1, SPP1, SPRY1, SRPX2, STEAP2, SULF1, TAGLN, TBC1D16, TCEAL9, TCIM, TDO2, TEAD1, TGFB1I1, TGFBI, THBS1, THBS2, THY1, TIMP1, TIMP2, TIMP3, TJP1, TMEM119, TMEM158, TMEM45A, TMEM47, TNFAIP6, TNS1, TPBG, TPM1, TUSC1, TWIST1, UNC5B, VCAN, VCL, VDR, VGLL3, WWTR1, YAP1, ZNF503

Column: 41467_2019_12713_MOESM6_ESM.xlsx-flat_sets_of_top_genes-Unnamed_3
Caption: GE dataset of human DLBCL samples available at time of this analysis with 498 patients**3**  Supplementary Data 3
Genes (208): A2ML1, ADGRF1, ADH7, AHNAK, AHNAK2, ALDH3B2, AMOTL2, ANXA1, ANXA2, ANXA8L1, ANXA9, APCDD1, AQP3, BICDL2, BNC1, BNIPL, C1orf116, C6orf132, CAPN14, CAPNS2, CD9, CDH1, CDH3, CEACAM1, CEACAM5, CEACAM6, CERS3, CKMT1B, CLCA2, CLCA4, CLDN10, CNFN, CRABP2, CRCT1, CRISP3, CRNN, CRYBG2, CSTA, CSTB, CWH43, CXCL17, CYP2C18, CYSRT1, DEFB1, DEFB103B, DEFB4A, DIO2, DSC2, DSC3, DSG1, DSG3, DSP, DST, DUOX1, ECM1, EHF, ELF3, EMP1, EMP2, ENDOU, EPHA2, EPN3, EPPK1, EPS8L1, EPS8L2, EREG, ESRP1, ESRP2, EXPH5, F3, FABP5, FAM110C, FERMT1, FGFBP1, FGFR3, FOXE1, FUT3, FXYD3, GBP6, GJB2, GJB6, GLTP, GPR15LG, GRHL1, GRHL3, H1-0, HOPX, IL1RN, IL36RN, IRF6, IVL, JUP, KLF5, KLK10, KLK11, KLK12, KLK13, KLK6, KLK7, KRT13, KRT14, KRT15, KRT16, KRT19, KRT24, KRT4, KRT5, KRT6A, KRT6B, KRT78, KRT80, KRTDAP, LCE3D, LCN2, LGALSL, LRATD1, LRATD2, LY6D, LYNX1, LYPD3, MAL, MAL2, MALL, MBOAT2, MPZL2, MPZL3, MUC1, MUC4, MXD1, NDRG1, OVOL1, PAX1, PERP, PHLDA2, PI3, PKP1, PPL, PPP1R3C, PPP2R2C, PROM2, PRSS27, PTGR1, PTK6, PTPRZ1, RHCG, S100A11, S100A14, S100A16, S100A2, S100A7, S100A8, S100A9, S100P, SACK1A, SACK1B, SACK1C, SACK1H, SBSN, SCEL, SCNN1A, SDC1, SDR16C5, SERPINB1, SERPINB13, SERPINB2, SERPINB3, SERPINB5, SFN, SH3RF2, SLPI, SOWAHC, SOX15, SOX2, SPINK5, SPINK7, SPRR1A, SPRR1B, SPRR2B, SPRR2G, SPRR3, SUSD4, TACSTD2, TENT5B, TFAP2A, TFAP2C, TGM1, TGM3, TM4SF1, TMEM40, TMEM45B, TMEM79, TMPRSS11B, TMPRSS11D, TMPRSS11E, TNS4, TPD52L1, TPRG1, TRIM16, TRIM29, TRNP1, TTC22, TUFT1, VSIG10L, VSNL1, XDH, YIF1B, ZNF185, ZNF750

Column: 41467_2019_12713_MOESM6_ESM.xlsx-flat_sets_of_top_genes-Unnamed_4
Caption: GE dataset of human DLBCL samples available at time of this analysis with 498 patients**3**  Supplementary Data 3
Genes (699): ACADM, ACAP2, ACSF3, ACTG1, ACTR2, ACTR3, ADNP, AFTPH, AIM2, AKT2, ALG13, AMZ2, ANAPC16, ANKH, ANKRD13A, ANKRD44, ANP32B, ANP32E, AP1S2, APBB1IP, API5, ARHGDIB, ARHGEF7, ARL17A, ARL5A, ARPC2, ARV1, ASNS, ASPM, ATAD2, ATOSA, ATP2A3, ATP2B1, ATP5F1C, ATP5F1E, ATP5PB, ATXN10, BARD1, BASP1, BCL11A, BCL6, BCL7A, BCLAF1, BLNK, BOD1L1, BPNT1, BPTF, BRAF, BRI3BP, BRWD1, BTAF1, BTF3, BTF3L4, BUB3, C5orf34, CACYBP, CAMK2D, CASP2, CBX1, CBX3, CBX5, CCAR1, CCDC18, CCNG1, CCNG2, CCNH, CCNI, CCT2, CCT6A, CCT8, CD19, CD22, CD52, CD53, CD79A, CD83, CDC27, CDCA7, CDKN3, CDV3, CEBPZ, CELF1, CENPN, CENPU, CEP43, CEP57, CETN3, CFAP68, CIITA, CKS2, CLCC1, CLIC4, CLINT1, CNOT1, CNOT7, CNOT9, CNTRL, COPS5, CORO1A, COXFA4, CPSF6, CRLF3, CSK, CTPS2, CUL3, CUL4B, CUX1, CYB561A3, CYFIP2, DAAM1, DAPP1, DARS1, DCK, DCLRE1C, DCPH1, DCTPP1, DDX11, DDX17, DDX18, DDX21, DDX6, DEK, DENR, DGUOK, DHFR, DHX40, DMD, DMTF1, DMXL1, DNAJC10, DNAJC21, DNAJC7, DNM1L, DNMT1, DOK3, DONSON, DRAM2, E2F5, EAF2, EBAG9, EBF1, EEF1B2, EIF2A, EIF2AK1, EIF2B1, EIF2S3, EIF3E, EIF3F, EIF3H, EIF3L, EIF3M, EIF4B, EIF4G3, ELAVL1, ELF1, ELK4, ELL3, ELOVL5, ELP4, ENTPD4, EPS15, ESCO1, ESD, ETS1, EXOSC8, EZH2, EZR, FAM111B, FAM76B, FANCD2, FARSB, FAU, FBXO11, FBXO41, FCRL1, FCRL3, FCRL5, FDFT1, FKBP3, FNTA, FOXO1, FRA10AC1, FTSJ3, FXR1, FYTTD1, G3BP1, GCNT2, GCSAM, GDI2, GEMIN5, GEN1, GGA2, GGCX, GINS1, GIT2, GMFB, GMNN, GMPS, GNA13, GNAS, GNB5, GNPAT, GPALPP1, GTPBP10, H2AZ1, H2AZ2, H3-3A, HAT1, HAUS1, HAUS5, HINT1, HLA-DOB, HMGB1, HMGB2, HMGN1, HMGN2, HMMR, HNRNPA1, HNRNPA3, HNRNPAB, HNRNPC, HNRNPDL, HNRNPH1, HNRNPL, HNRNPM, HNRNPU, HSD17B12, HSPA4, HSPD1, HSPH1, HYPK, IARS1, IARS2, ICE2, IDE, IFNLR1, IFT25, IFT57, IKZF3, INIP, INVS, IPO7, IPO9, IQCB1, IRAG2, ITGB3BP, ITPKB, ITSN2, JMJD1C, KDM2B, KHDC4, KHDRBS1, KHSRP, KIAA1143, KIF11, KIF18A, KLHL6, KMT2E, KNL1, KPNA1, KPNA2, KRCC1, LAGE3, LBR, LDHB, LNPEP, LONRF1, LOXL2, LPXN, LRCH3, LRPPRC, LRRC18, LRRC40, LSM14A, LSM3, LTV1, LUC7L3, LYPLAL1, MALT1, MAP4K1, MAP4K4, MAPRE2, MARCKSL1, MATR3, MBD4, MBNL1, MBTD1, MCCC2, MCM4, MCM6, MCM8, MDM4, MED1, MED13, MED31, MEF2C, MEMO1, MEN1, METAP1, METAP2, METTL3, MGME1, MICAL3, MIOS, MIS18BP1, MKNK2, MND1, MPLKIP, MRE11, MRPL1, MRPL19, MRPL39, MRPL50, MRPS25, MRPS31, MRS2, MS4A1, MSH2, MSH5, MSH6, MTF2, MTMR14, MTPAP, MYBL1, MYCBP2, MYNN, MYO9A, NAA38, NACA, NAP1L1, NASP, NCAPG, NCOA3, NDE1, NDUFA12, NDUFAF6, NEK6, NEMP1, NGLY1, NHP2, NIN, NLK, NOL8, NONO, NOP2, NOP53, NOP58, NPIPB3, NPM1, NR3C1, NSA2, NSD3, NUDT17, NUDT21, NUF2, NUP210, NUP88, NUSAP1, OFD1, OGT, OLA1, OMA1, ORC6, OSBPL10, PABPC1, PABPC3, PABPC4, PABPN1, PACC1, PAICS, PAIP2, PALM2AKAP2, PARP1, PAWR, PAX5, PCBP2, PCED1B, PCF11, PCNA, PCNP, PCNT, PDCD2L, PDIA3, PDS5A, PDS5B, PELI1, PGK1, PHB2, PHF5A, PIK3AP1, PKIG, PLCG2, PLEKHA2, PLEKHF2, PMPCB, PNN, PNPLA8, POLR1B, POLR1D, POLR3E, POU2AF1, POU2F2, PPAT, PPHLN1, PPP1CC, PPP1R3E, PPP2CA, PPP2R5C, PPP4R3A, PRDM2, PRELID3B, PRICKLE4, PRKD3, PRKDC, PRKRIP1, PRPS1, PRRC2C, PSIP1, PSMD14, PTDSS1, PTK2, PTMA, PTPN18, PTPRC, PTTG1, PUM2, PXK, RAB30, RABEP1, RABGAP1L, RACK1, RAD17, RAD21, RALGPS2, RASGRP3, RASSF2, RBBP4, RBBP7, RBIS, RBM12, RBM15, RBM26, RBM34, RBM4, RBM6, RBMX2, REL, RFC3, RFC4, RFTN1, RGS13, RHOH, RNPS1, RO60, RPAP3, RPL10, RPL10A, RPL12, RPL13, RPL13A, RPL14, RPL15, RPL17, RPL19, RPL21, RPL22, RPL22L1, RPL23, RPL23A, RPL24, RPL27, RPL27A, RPL28, RPL3, RPL30, RPL31, RPL32, RPL34, RPL35, RPL35A, RPL36A, RPL37, RPL37A, RPL38, RPL39, RPL4, RPL41, RPL6, RPL7, RPL7A, RPL9, RPLP2, RPS10, RPS11, RPS12, RPS13, RPS15A, RPS16, RPS17, RPS18, RPS20, RPS21, RPS23, RPS24, RPS25, RPS27, RPS27A, RPS28, RPS29, RPS3A, RPS4X, RPS5, RPS6, RPS7, RPS8, RPSA, RRAS2, RSBN1L, RTRAF, RUBCN, RUMY2, SAMD12, SASH3, SCAF11, SCAF4, SEC62, SEH1L, SEL1L3, SELENOH, SELENOT, SERBP1, SERF2, SET, SETD2, SF3B1, SF3B6, SGPP1, SHCBP1, SHQ1, SINHCAF, SKA2, SKAP2, SLC12A2, SLC15A2, SLC25A32, SLC38A1, SLC6A16, SLC7A6, SLC7A6OS, SLC9A7, SMARCC1, SMARCE1, SMC1A, SMC2, SMC4, SMC6, SMDT1, SMG7, SMN1, SNAPC1, SNRNP200, SNRPD2, SNRPE, SNRPG, SNU13, SNX5, SOD1, SORL1, SP3, SPATS2, SRSF1, SRSF10, SRSF11, SRSF3, SRSF9, SS18L2, ST13, STAG1, STAG2, STAP1, STARD7, STIM2, STK17A, STK17B, STRADA, STRBP, SUZ12, SWAP70, SYK, SYNE2, SYPL1, TAF1D, TAF2, TAF7, TAF9, TBC1D5, TBCA, TBL1XR1, TCEA1, TCF3, TERF2, TEX10, TFAM, THOC2, THOC7, TIFA, TLR10, TMED8, TMEM123, TMEM131L, TMEM14A, TMEM156, TMEM243, TMEM69, TMF1, TMPO, TMT1A, TNFRSF13C, TNKS, TOMM5, TOP1, TOP2A, TOPBP1, TOX, TPD52, TPGS2, TPR, TPX2, TRA2B, TRAF5, TRIM4, TRIM59, TRMT13, TRMT61B, TSLIG3A, TSNAX, TTC3, TUBB, TUG1, TXNL1, UBA2, UBA52, UBAP2, UBE2D2, UBE2G1, UBE2J1, UBE2N, UBE2Q1, UBR5, UPF3A, UQCRH, USP1, USP14, USP34, UTP3, UTP4, UXT, VEZT, VPS13B, WAC, WASHC4, WDR3, WEE1, XPO1, XRCC5, YAF2, YBEY, YWHAB, YWHAZ, YY1, ZBTB44, ZC3H12D, ZC3H4, ZCCHC10, ZCCHC7, ZCRB1, ZFC3H1, ZGRF1, ZMYM4, ZNF106, ZNF117, ZNF12, ZNF138, ZNF195, ZNF260, ZNF394, ZNF608, ZNF655, ZNF738, ZNF800, ZNF827, ZNF85, ZNF91, ZNF93, ZNG1A, ZRANB2, ZSCAN16, ZWILCH, ZWINT

Column: 41467_2019_12713_MOESM6_ESM.xlsx-flat_sets_of_top_genes-Unnamed_5
Caption: GE dataset of human DLBCL samples available at time of this analysis with 498 patients**3**  Supplementary Data 3
Genes (127): AGAP3, AGRN, AHNAK, ALDH3B1, ALPK1, ANKRD11, APOC2, APOL3, APOL6, APP, APRT, ARHGEF10L, ARL4C, ARRB1, ASCL2, ATP9A, BBS1, BEST1, BST2, C1QB, C2, C2CD4B, C4A, CALHM6, CAPN9, CASP10, CC2D2A, CCL8, CCR5, CD163, CD300A, CD8B, CDC42BPA, CERS6, CLDN5, CRAT, CTSZ, DAPK2, DGCR6L, DOCK4, DOK4, DUSP23, DUSP3, EIF1, ELF3, ENG, FBXO32, FBXO44, FCER1G, FCGR3A, FCGR3B, FCGRT, FGL1, FLNA, FYB1, GABARAPL1, GALM, GBP1, GBP2, GBP4, GBP5, GIMAP5, GLUL, GNS, GPBAR1, GPRC5A, HK3, IFI27, IGF2R, IGFBP5, IL33R, JAKMIP1, KCTD11, LFNG, LILRB2, LILRB3, LRP1, METRN, MMP14, MS4A6A, MSC, MT1H, MUC1, MVB12B, NBL1, NDRG2, NDST1, NECTIN2, NTNG2, OS9, OTULINL, PDGFB, PER1, PLAAT4, POLR2F, PRSS21, RAB12, RBM47, RNF149, RNF213, RUNX1, SCIN, SCN1B, SCNN1A, SECTM1, SEMA4C, SERPINA1, SERPING1, SIGLEC1, SLC11A1, SLC39A8, SLC43A2, SOCS3, SP8, STARD8, STOM, TBC1D2B, TMBIM1, TNFRSF1A, TNFRSF25, TNFSF10, TNFSF13B, TRIM31, VPS9D1, VSIG4, ZG16, ZNF205

Column: 41467_2019_12713_MOESM6_ESM.xlsx-flat_sets_of_top_genes-Unnamed_6
Caption: GE dataset of human DLBCL samples available at time of this analysis with 498 patients**3**  Supplementary Data 3
Genes (1457): A1CF, AADAC, AAMDC, AASS, ABCA5, ABCB1, ABCB5, ABCC3, ABCC6, ABCG2, ABCG5, ABHD11, ABHD2, ABHD5, ABI2, ABO, ACAA2, ACACB, ACADVL, ACE2, ACER3, ACO1, ACOT11, ACOX1, ACSL3, ACSL5, ACSS2, ACTB, ACTG2, ACVR1B, ACVR2A, ACY1, ADAM9, ADAMTS1, ADAMTS8, ADAMTS9, ADAP1, ADCY5, ADCY9, ADCYAP1, ADGRA1, ADGRA3, ADGRG6, ADGRG7, ADH1B, ADH1C, ADH6, ADM, ADTRP, AFDN, AGAP1, AGMAT, AGO2, AGPAT2, AGR2, AGR3, AGRN, AHDC1, AIG1, AK3, AKAP1, AKAP9, AKR1B10, AKR1C1, AKR1C2, AKR1C3, AKR7A3, AKT3, ALDH18A1, ALDH1A1, ALDH1A3, ALDH1L2, ALDOB, AMN, ANG, ANGPTL2, ANK3, ANKRD28, ANKRD40CL, ANKRD50, ANKRD9, ANKS4B, ANO10, ANO7, ANPEP, ANTXR2, ANXA4, AOPEP, AP1M2, AP1S1, AP3S1, APLP2, APOA1, APOA4, APOB, APOBEC1, APOC3, APOL6, APP, APPBP2, AQP10, AQP3, AREG, ARF4, ARFGEF3, ARG2, ARHGAP1, ARHGAP12, ARHGAP32, ARHGAP5, ARHGAP6, ARHGEF10L, ARHGEF11, ARHGEF12, ARHGEF26, ARHGEF37, ARHGEF5, ARL14, ARL4A, ARMC9, ARMCX3, ARRDC1, ARRDC4, ARSD, ASAH2B, ASS1, ATF3, ATL2, ATN1, ATP10B, ATP1A1, ATP1B1, ATP2A2, ATP5IF1, ATP5ME, ATP6V1D, ATP9A, ATRN, AVL9, B3GALT5, B3GNT5, B3GNT7, BAG1, BAIAP2L1, BCAS1, BCL2L14, BCL2L15, BCL2L2, BCO1, BDKRB2, BHLHE22, BHMT2, BIVM, BLCAP, BMP1, BMP2, BMPR2, BOLA1, BORCS8, BRD10, BRI3BP, BRINP3, BSPRY, BTBD17, BTC, BTNL3, BTNL8, C11orf24, C11orf96, C17orf78, C1RL, C1orf115, C1orf116, C1orf167, C1orf21, C1orf210, C2CD4A, C2orf72, C3orf70, C4orf33, C6orf132, C9orf152, CA13, CA4, CAB39, CACNG2, CALD1, CALM1, CALML4, CAMK2N1, CAMKK1, CAMTA1, CAPN10, CAPN13, CAPN5, CAPN8, CARD10, CARMIL1, CASP1, CASP7, CASZ1, CCDC149, CCDC152, CCDC68, CCL11, CCL13, CCL14, CCL25, CCL28, CCN1, CCND1, CCND2, CD164, CD209, CD2AP, CD46, CD55, CD9, CDC42BPA, CDC42BPB, CDC42EP5, CDC50A, CDC50B, CDCP1, CDH1, CDH17, CDHR2, CDHR5, CDK18, CDK6, CDKN2B, CDS1, CEACAM1, CEACAM5, CEACAM6, CEBPG, CEMIP2, CEP170B, CERS6, CES2, CFAP69, CFD, CFDP1, CFL2, CFTR, CGN, CHAD, CHCHD10, CHGA, CHGB, CHL1, CHMP1B, CHMP2B, CHMP3, CHMP4C, CHP1, CHP2, CHPT1, CHRM3, CIB2, CIDEB, CIDEC, CILK1, CISD2, CKAP2, CKMT1B, CLCA1, CLCA4, CLCN3, CLDN12, CLDN15, CLDN2, CLDN23, CLDN4, CLDN7, CLEC4D, CLIC5, CLINT1, CLMN, CLRN3, CLTB, CMBL, CMPK1, CMTM4, CNKSR1, CNKSR3, CNN1, CNST, COBL, COG5, COL4A6, COPA, COPB2, COPG1, COPZ2, COX15, COX20, COXFA4L3, CPA3, CPD, CPED1, CPLANE2, CPS1, CPT1A, CRACD, CREB3L1, CREB3L3, CRISPLD2, CRK, CSNK1A1, CSRP1, CSTPP1, CTBP2, CTNNA1, CTNNB1, CTNND1, CTSE, CTTN, CXADR, CXCL1, CXCL14, CXCL2, CXCL3, CXCL5, CXCL6, CXCL8, CYB5A, CYBRD1, CYP2B6, CYP2C18, CYP2C19, CYP2C9, CYP2S1, CYP3A4, CYP3A43, CYP3A5, CYP3A7-CYP3A51P, CYP4F12, CYP4F3, CYP4V2, CYP51A1, DAB2IP, DACH1, DCAF11, DCUN1D4, DDAH1, DDC, DDR1, DDR2, DDX18, DDX42, DDX56, DDX60L, DEFA1, DEFA5, DEFA6, DENND2A, DENND2B, DEPDC7, DES, DGAT1, DHRS11, DHRS3, DHRS7, DLG1, DLG3, DLG5, DMBT1, DNAH1, DNAJB9, DNAJC1, DNAJC12, DNAJC22, DNAJC3, DOCK5, DPEP1, DPP4, DPP6, DQX1, DRC11, DSC2, DSG2, DSP, DSPP, DST, DSTN, DTWD1, DUOX2, DUSP1, DUSP16, DUSP3, DUSP4, DUSP6, DYNC1LI2, EBP, ECD, ECHS1, EDIL3, EDN1, EDN3, EDNRB, EFCAB14, EFCC1, EFNA2, EFNB2, EGLN1, EHF, EIF2AK1, EIF4EBP2, EIF5, ELAPOR1, ELF3, ELMO2, ELOVL6, EML5, EMP2, ENAH, ENC1, ENPEP, ENSA, ENTPD5, ENTPD6, ENTPD7, EPAS1, EPB41L1, EPB41L3, EPB41L4B, EPCAM, EPHA2, EPHA7, EPHB3, EPHX2, EPN3, EPOR, EPPK1, EPS8L2, EPS8L3, ERBB2, ERBB3, ERBIN, ERGIC1, ERICH4, ERICH5, ERN2, ERRFI1, ESPN, ESRP1, ESRRA, ESYT2, ETFBKMT, ETNK1, ETS2, EXOC3, EXOC6B, EXPH5, EXT2, EZR, F11R, F2RL1, F3, FA2H, FABP1, FABP2, FAM107A, FAM110C, FAM13A, FAM13C, FAM168B, FAM186A, FAM3B, FAM3C, FAM3D, FAM8A1, FAT1, FBLIM1, FBXO32, FBXO34, FCGBP, FCGR3B, FDFT1, FDPS, FDX1, FER, FERMT2, FEZF2, FGD4, FGF13, FGF9, FGFR4, FH, FHAD1, FHIP1A, FHL1, FHL2, FILIP1L, FIMP1, FKBP11, FLNC, FLOT1, FLRT3, FNBP1L, FNDC3A, FNDC3B, FOLH1, FOSL2, FOXF1, FOXF2, FOXN3, FOXP2, FREM1, FRMD3, FTH1, FUT2, FUT3, FUT4, FZD5, G0S2, G6PC1, GAB1, GABARAPL1, GABRE, GABRG2, GADD45A, GALM, GALNT11, GALNT12, GALNT4, GALNT5, GALNT7, GAP43, GAREM1, GBA2, GBA3, GBP3, GCG, GCNT1, GCNT3, GCNT4, GDA, GFPT1, GHDC, GHITM, GIPC2, GK, GLOD4, GNA11, GNAI1, GNB1, GNG12, GNPNAT1, GOLIM4, GOLT1A, GOSR2, GOT1, GPA33, GPD1, GPR161, GPR39, GPRASP2, GPRC5A, GPRIN1, GPRIN2, GPX2, GPX3, GRAMD2B, GRB10, GREM1, GREM2, GRK5, GRTP1, GSDMB, GSK3B, GSKIP, GSTA1, GUCA2A, GUCY1A1, GUCY2C, H3-3A, HADH, HAPLN1, HAPLN4, HBA1, HDAC11, HEBP1, HEBP2, HEPH, HES1, HHLA2, HIGD1A, HIPK2, HKDC1, HLA-DQA1, HMGB4, HMGCR, HMGCS1, HNF4A, HNF4G, HOXB6, HOXB8, HPCAL1, HPGD, HRH1, HSD11B2, HSD17B11, HSD17B12, HSD17B8, HSD3B1, HSPA1A, HSPA2, HSPA5, HSPB6, IBTK, ICA1, IDH1, IER2, IER3, IFRD1, IGF1, IGFBP5, IGK, IGLL5, IL17RE, IL1B, IL22RA1, IL33R, INAFM1, INAVA, INPP1, INSC, INSR, INSYN2A, IQCH, IRAG1, IRF2BPL, IRF6, IRS1, IRS2, ISX, ITFG1, ITGA1, ITGA6, ITGB1, ITGB4, ITGB6, ITGB8, ITLN1, ITPK1, ITPR3, ITPRID2, IYD, JAG1, JCHAIN, JUN, JUND, JUP, KALRN, KAZALD1, KCNE3, KCNG3, KCNJ13, KCNJ15, KCNK5, KCNMB1, KCNQ1, KCNQ4, KCTD3, KDELR1, KDELR2, KDM6B, KHDC1, KHNYN, KIAA0319L, KIF13A, KIF16B, KIF19, KIF1B, KITLG, KIZ, KLF3, KLF4, KLF5, KLF6, KLF9, KLHL23, KLHL29, KLHL9, KMT2C, KNCN, KRT18, KRT19, KRT20, KRT8, KRTCAP3, LAMA4, LAMA5, LAMB1, LAMB3, LAPTM4B, LARGE1, LARP1B, LATS2, LCN2, LCOR, LCT, LDB3, LDHA, LDLR, LGALS4, LGALSL, LGR4, LGR5, LIMA1, LLGL2, LMO3, LMO7, LMOD1, LNX1, LPGAT1, LPP, LRATD1, LRFN4, LRP11, LRP4, LRP6, LRRC1, LRRC19, LRRC66, LRRC75A, LRRC75B, LRRN4CL, LRRTM2, LTBP1, LUZP1, LYSMD1, LZTFL1, MAB21L2, MAF, MAFF, MAFK, MAGI1, MAL2, MALL, MALRD1, MAMDC4, MAOA, MAOB, MAP2K5, MAP3K13, MAP3K20, MAP4, MAP7, MARCKSL1, MARVELD2, MARVELD3, MATN2, MCU, MECOM, MED8, MEIS1, MEP1A, MEP1B, MGAM, MGST1, MIA2, MICALL2, MID1, MISP, MKLN1, MLPH, MLXIP, MME, MMP1, MMP28, MMP3, MMUT, MOCOS, MOCS1, MOGAT2, MORF4L2, MORN1, MOV10L1, MPC2, MPDZ, MPZL1, MPZL2, MRPS18B, MRPS25, MS4A7, MS4A8, MSMO1, MSRA, MSRB3, MST1, MST1R, MT1E, MT1F, MT1G, MT1H, MT1M, MT1X, MT2A, MTMR11, MTTP, MTUS1, MUC12, MUC13, MUC17, MUC2, MUC20, MUC3A, MUC3B, MUC4, MXD1, MYADM, MYH11, MYH14, MYL9, MYLK, MYO10, MYO15B, MYO1A, MYO5B, MYO6, MYO7B, MYRF, NAALADL1, NABP2, NACC2, NAMPT, NAT2, NAV2, NBEAL1, NBL1, NBR1, NCAM1, NCKAP1, NCOA7, NDE1, NDFIP1, NDFIP2, NDUFAB1, NDUFB2, NDUFB4, NDUFS5, NECAB3, NECTIN3, NEGR1, NEK3, NEO1, NET1, NEURL1B, NEXMIF, NF1, NFASC, NFIA, NFIB, NFIL3, NFXL1, NGEF, NHERF1, NHERF4, NHSL1, NID1, NKX2-3, NLRP3, NME7, NOL3, NOL4L, NPDC1, NPNT, NPTN, NQO1, NR0B2, NR1H4, NR1I2, NR2F6, NR5A2, NRG1, NRXN3, NSF, NSUN3, NSUN6, NT5C2, NT5E, NTS, NUDT12, NUDT16, OAT, OLFM4, OPTN, OR4F3, OS9, OSBPL1A, OSBPL6, OSMR, OTC, OVOL1, P4HA1, P4HB, PABPN1, PAGR1, PALS1, PANK1, PAPOLA, PAPPA, PAQR7, PAQR8, PARD3, PARD6G, PARVB, PATJ, PAWR, PBLD, PBX1, PCDH18, PCDH7, PCGF2, PCK1, PCK2, PCMT1, PCMTD1, PCSK5, PDE3A, PDE4C, PDE5A, PDGFA, PDHA1, PDIA3, PDK4, PDLIM5, PDS5B, PDXDC1, PDXK, PDZD8, PDZK1, PDZRN3, PEAK1, PEBP1, PEPD, PEX11A, PEX14, PFKFB1, PGAP1, PGCKA1, PGGT1B, PGM1, PGM5, PGRMC1, PGRMC2, PHC2, PHF3, PHLDA1, PHLDB2, PHOSPHO2, PHPT1, PHYHIPL, PHYKPL, PID1, PIGR, PIK3R2, PIP5K1B, PITPNM3, PKLR, PKN2, PKP4, PLA2G12B, PLA2G2A, PLAC8, PLAT, PLAUR, PLCB1, PLCB3, PLCE1, PLCH1, PLD1, PLEK2, PLEKHA5, PLEKHA6, PLEKHH1, PLEKHS1, PLN, PLOD2, PLS1, PLSCR1, PLSCR4, PNLIPRP2, POFUT2, POLR2E, PON2, PON3, PPARGC1A, PPARGC1B, PPIC, PPIP5K1, PPP1CB, PPP1R14D, PPP1R16A, PPP1R1B, PPP2R2D, PRAP1, PRDX2, PRELID2, PRELID3B, PREPL, PRIMA1, PRKAA2, PRKAG2, PRKCA, PRKG1, PRLR, PRMT2IP, PRODH, PROK2, PROM1, PRPH, PRR15, PRR15L, PRR5, PRSS16, PRSS2, PRSS3, PRTFDC1, PRUNE2, PRXL2A, PSAT1, PSEN1, PSG3, PTCH1, PTGFRN, PTGR1, PTGS2, PTK6, PTP4A1, PTP4A2, PTPN12, PTPN21, PTPRD, PTPRF, PTPRG, PTPRM, PTPRN2, QSOX1, RAB17, RAB18, RAB1A, RAB23, RAB24, RAB25, RAB2A, RAB34, RAB6A, RAI2, RALA, RALBP1, RAP1GAP, RAPGEF2, RAPGEFL1, RASEF, RAVER2, RB1CC1, RBBP4, RBFOX2, RBKS, RBM24, RBM47, RBP2, RBPMS, RCAN1, RDH10, RDH11, RECK, REEP6, REG1A, REG1B, REG3A, REG4, RETNLB, RETSAT, REV3L, RFK, RFLNB, RGMB, RGS2, RGS5, RGS7, RHOB, RHOBTB1, RHOC, RHPN2, RIPK3, RIPOR3, RMDN2, RNASE1, RNASE4, RNF103, RNF11, RNF128, RNF207, RNF217, RORC, RPN2, RPS6KA2, RRBP1, RSPH10B, RTL6, RTN4, RWDD1, S100A14, S100A6, SACK1B, SAMD5, SAR1B, SBDS, SCG2, SCGN, SCIN, SCN7A, SCNN1A, SCTR, SDCBP2, SDF4, SDHAF1, SEC16B, SEC23A, SEL1L, SELENBP1, SELENOP, SELENOW, SEMA4B, SEMA6A, SEMA6D, SEPHS2, SERF2, SERINC2, SERPINA1, SERPINB1, SERPINB6, SFN, SFPQ, SFRP1, SGCB, SGCD, SH3RF2, SH3YL1, SHB, SHLD2, SHMT1, SHROOM1, SHROOM3, SI, SIAE, SIPA1L2, SKIL, SLC10A2, SLC11A1, SLC12A2, SLC13A2, SLC15A1, SLC16A10, SLC16A3, SLC16A5, SLC17A4, SLC19A2, SLC22A17, SLC22A23, SLC22A5, SLC23A3, SLC25A13, SLC25A37, SLC26A2, SLC26A3, SLC28A1, SLC2A13, SLC2A2, SLC2A3, SLC30A1, SLC30A10, SLC30A9, SLC31A1, SLC33A1, SLC35A1, SLC35A3, SLC35D2, SLC35G1, SLC37A4, SLC38A2, SLC39A4, SLC39A5, SLC39A7, SLC39A9, SLC3A1, SLC44A1, SLC44A4, SLC46A1, SLC4A4, SLC5A1, SLC5A9, SLC6A19, SLC6A20, SLC6A4, SLC6A8, SLC7A1, SLC7A8, SLC7A9, SLITRK6, SLK, SLMAP, SMAD4, SMAD6, SMAD9, SMARCA1, SMARCA4, SMIM24, SMURF2, SMYD1, SNRK, SOCS3, SOD1, SOD2, SORBS1, SORT1, SOWAHA, SOX6, SOX9, SP1, SPAG9, SPATA18, SPATA6, SPATS2L, SPDEF, SPECC1, SPIN1, SPINK1, SPINK4, SPINT1, SPINT2, SPIRE2, SPON1, SPON2, SPRYD3, SPTBN1, SPTLC2, SPTSSA, SRC, SREK1, SRI, SRRM2, SRSF4, SRSF8, SSC5D, SSR3, SST, ST6GALNAC1, STAB1, STAP2, STC1, STEAP1, STEAP2, STK38, STMN1, STMN2, STON1, STON2, STX3, STYK1, SUCLG1, SULT1A1, SULT1A2, SULT1A3, SULT1B1, SULT1E1, SULT2A1, SURF4, SYNJ2BP, SYNM, SYNPO, SYNPO2, SYT13, TAC1, TACC2, TAGLN, TANC1, TARDBP, TBC1D3F, TBX10, TBX3, TCEA3, TCF21, TCF7L2, TCIM, TEAD3, TENT5A, TFF1, TFF3, TFPI, TGFB1I1, TGM2, THBS1, THBS3, THRA, THRB, THSD4, TINAG, TJP2, TJP3, TLCD2, TLE3, TLE4, TM4SF1, TM4SF20, TM6SF2, TM9SF3, TMBIM6, TMC4, TMC5, TMC7, TMED9, TMEM139, TMEM144, TMEM158, TMEM164, TMEM18, TMEM183A, TMEM200A, TMEM219, TMEM273, TMEM43, TMEM45B, TMEM53, TMEM54, TMEM87B, TMEM92, TMPRSS2, TNC, TNFRSF11A, TNIK, TNK2, TNS1, TOR1AIP2, TP53I3, TPD52, TPH1, TPK1, TPM1, TPM2, TPM4, TPPP, TPRN, TPSAB1, TRIB1, TRIM15, TRIM2, TRIM29, TRIM31, TRIQK, TRMU, TRPA1, TSC22D1, TSC22D2, TSPAN1, TSPAN12, TSPAN13, TSPAN18, TSPAN3, TSPAN8, TST, TTC19, TTC22, TTC39A, TUBAL3, TUBB2A, TUG1, TUSC2, TUT7, TXNDC5, UAP1, UBA5, UBE2H, UBE2J1, UBE2K, UBE2QL1, UBE2W, UBQLN1, UBR1, UBTD2, UBXN10, UBXN7, UCK1, UEVLD, UGDH, UGGT1, UGT1A10, UGT1A8, UGT2A3, UGT2B15, UGT2B17, UGT3A1, UNC5CL, UQCRH, USH1C, USP14, VDAC1, VDR, VEGFA, VIL1, VIP, VIPR1, VPS13A, VPS50, VSIG10, VWA1, VWA5A, WARS1, WASF2, WBP1L, WDR27, WFDC1, WFS1, WLS, WNT5A, WWC1, XBP1, XDH, XK, XPNPEP1, XPNPEP2, YAP1, YES1, YIF1B, YWHAE, YWHAZ, ZBTB7A, ZC3H12B, ZCCHC14, ZDHHC11, ZDHHC5, ZDHHC9, ZFAND2B, ZFAND6, ZFP36, ZFP36L2, ZG16, ZG16B, ZKSCAN1, ZMYND8, ZNF132, ZNF205, ZNF233, ZNF24, ZNF248, ZNF41, ZNF503, ZNF703, ZNF768, ZNF771, ZNF827, ZRANB2
